Gene lists read by software from the paper's tables and supplementary files (Rummagene). Names were converted to human gene symbols, whatever the organism studied; row order is not kept.

Genes (162): PDZD9 TBR1 KRT20 TNC SLC22A1 OR2B6 ENPEP NAP1L3 MYH7 CD80 PIK3R6 SIGLEC6 BRSK2 P2RY14 SCN7A CD22 ADAM12 SPTB LAX1 VSIG8 MPP4 SPDYE4 ACTN2 DNMT3L F5 GPR34 PNLIPRP1 AMY2A C14orf132 AGRP GALNTL6 GRID1 PSG9 CPNE4 HRH4 DLC1 MATN3 IL23R CLC ZNF284 CDK15 MAGED4B HDC MMP20 GGT5 GUCY1A1 CYSLTR2 SYT4 RGS13 ERC2 MS4A1 LEAP2 GPR17 F2RL3 ARHGAP40 C1orf185 MEX3A ENPP2 CPA3 AKAP5 ITGBL1 TMEM273 C10orf71 RGS18 SYCP2L RHEX CSTL1 RPL10L PDE3A PRELP FIGNL2 CYP17A1 NXPH2 CCDC144A ITPR2 IL22RA2 SLC4A9 TMEM156 RAB44 BCL2 MYO15A NME8 IL9R ENPP6 MAGED4 VASH2 GCSAML RHD CSF1 TSSK1B GDF2 CRYBB3 DACH1 ANO7 DNAJC12 LAMB4 PGAM2 LRRC4B HCRT CCR7 ADGRG7 GAPT BTNL3 WFDC10B HPGDS PAG1 C11orf42 CACNA2D3 SLAMF7 PPP1R27 PRSS1 TUNAR AVIL MS4A2 TACR1 GPR82 RNASE2 TLX2 MADCAM1 CCR6 SCN3A ADCY4 ZNF730 TTC24 NCR3LG1 KCNN1 TAS2R42 IFIT1B PRKG1 SLC19A3 DRAXIN TCHHL1 ZFP2 ELSPBP1 FBXW10B KIRREL1 RAX2 NTN3 GPR171 CCDC80 CELA1 CLNK ADRA2A ELOVL6 ELOVL3 PRB1 H4C1 SIGLEC10 TNNT2 FGF16 CRHR2 HEPN1 NTN5 MGARP TARP PTPN22 PDLIM3 PSMA8 ZNF667 CYYR1 BNC2 WNK3
Column: 13073_2025_1570_MOESM1_ESM.xlsx-Table_S2-Table_S2_Nasal_transcripts_associated_with_ozone_level_in_children_with_asthma

Genes (314): MGAT5B GNG7 PLB1 SAA1 BCL2A1 ST6GALNAC3 AOAH MPEG1 DEFB1 PDLIM3 PIK3CG RGS13 EVI2A SERPINE1 LST1 CARD8 CBX2 PCDH10 LRG1 LRRC75A NDUFB1 PHF24 SLC35G5 AGXT PTGS2 MTARC1 CDKN2D P2RY13 BTNL3 JMJD1C CASP1 COX7A2 SLC5A1 PTPRC NAT2 RAB39B CMTM2 IL12RB1 IFITM5 EVI2B CYSLTR1 NPTX2 IL7R ADAM30 TMEM185B MIP SAMSN1 PPP1R14A NLRP3 FGGY SLC11A1 RCN3 LIPN IL33 CCR7 LMNB1 ATP5MK NABP1 ZNF677 UQCRHL CLEC4E GBP5 ZNF267 FLT1 TAGAP DDIT4L BEST1 RFX8 CSF3R TXNRD3 UPK3A SLAIN1 FIGNL2 ATG16L2 PFKFB3 C1QL2 AANAT RHEX KCNJ4 ARHGAP15 INSC SULT1B1 PTHLH PILRA CXCL6 SPP1 GZMB CFI EDN2 LCE3B RPL22L1 GPR31 GPR141 TMEM272 FUT7 TACC3 ELOVL3 FCGR1A KDR CPA3 TIPE2 ICAM3 LMTK1 NOG IRAG1 ENPP6 ATP8A2 LILRA1 RGS18 IL23A MCEMP1 KRTAP4-11 EFCAB9 NDUFB3 ZNF117 AIF1 GDF9 FPR2 RNASE6 CLIC2 KCNH7 AMPD2 CLEC4D IL21R DCHS1 MS4A1 CYP27A1 ARHGAP9 PLEKHG3 CD14 TCF21 H2AC15 LRRC55 DNAJB5 RPS15A CNIH3 PLAT GCA TGM3 NDNF CD80 LYST RAPGEF4 MLKL PTP4A3 TOMM40L ANKS1B INKA2 ADAM2 TRAF1 ABTB1 FAS CSAG1 DOCK11 DGAT2 SRGN ASF1B GSTM1 MNDA C17orf107 RNF175 KCNH8 DAAM2 PROK2 TLR8 FCAR LDB2 MIA TEX101 TAFA4 ARMCX1 TMEM119 TNFRSF10C SAA4 C2CD4A CLEC9A CLEC6A LILRB1 DUSP2 CHI3L1 MEF2C SH3TC2 TNFRSF9 AIM2 TTC24 LRRK2 PECAM1 LILRB3 AWAT2 CARD16 MOSPD2 TMEM71 STEAP1 NOD2 MYO7B GPR65 ADRB2 IL40 FGL2 KIAA1755 CXCL11 TIMM8B IGFL3 OR7D2 IRAG2 NLRC4 SNX10 CXCL10 WDFY4 PRLR CAMP EXOC3L2 TLR4 LILRA5 JAML CALHM3 MOGAT2 ARHGEF40 PGGHG CASP5 A4GNT PDGFRB GLIPR1 AQP9 S100A12 SLA SYT11 HLA-DQB1 EPB41L3 FYB1 PF4V1 PRR32 CD1D SMIM45 FOS SAA2-SAA4 PTCHD4 RIPOR2 ARSH GLYATL2 PRAM1 PRAMEF1 ETV5 SLC8A1 GMFG VNN2 KCNJ16 CRISPLD2 GPR68 CREB5 GIMAP4 TNFSF13B CXCL5 BPIFB4 CHRNE QPCT ITGAX MOB3B NUPR2 TNFAIP6 LCN15 MME CLEC11A NFE2 SLC24A4 CPPED1 IL18RAP PIP4P2 SERPINA3 TLR2 CLEC2B FAM20A THAP2 CCL20 PIP GLT1D1 CCL8 CALCRL RUBCNL CPQ KIAA0040 RBKS GAB3 RGS2 CLMP LILRA3 SAA2 NLRP1 FCGR3B SLC16A10 SORCS2 LOXL2 TNFSF11 STEAP1B UQCRQ LCE1E P2RY14 SH2D3C ZNF71 IL7 GPR171 CIITA COL4A1 IL1B DYSF CSF2 TMEM121B ARL11 LY96 TLR10 IL1A COL22A1 ACTG2 NFAM1
Column: 13073_2025_1570_MOESM1_ESM.xlsx-Table_S3-Table_S3_Nasal_transcripts_associated_with_PM2_5_level_in_children_with_asthma

Genes (1044): ZNF366 RASSF3 PRRG4 CENPU KIAA0232 ABCB4 TLR7 IRF4 ARHGAP10 ST3GAL2 GRIN3A HOPX SRSF12 USP6 FHL3 GNA13 HK3 TKTL2 LIPM GAN ASAP1 CSF1 SPOPL NFIL3 SLC25A53 PRG4 MEF2C PRSS33 LILRB3 UPK3A RASSF5 CACNA1E LCP2 CGAS CSF2RA BHLHE41 PADI2 TASL INKA2 HBP1 RAD21 OR10H1 KLF6 CPB2 KCNJ15 FCAR TNFSF8 RNASE7 PDCD1LG2 POTEF ADAMTSL4 CD84 BIN2 PHF21A OR52K2 HAS1 SCN4A LGALS12 ZNF426 CBL RPL10L TNFSF14 SIRPD ITK ALDH1A2 CCR6 FFAR3 NLRP10 KBTBD2 IL1RAP PIAS1 CD1A SPTY2D1 STK26 BAGE5 RCVRN BAGE4 AURKA TDRD9 SLC38A2 AREG DENND5A WNT16 CYP7B1 RASGRP3 LEP PDE3B FGFR1OP2 SELE ABHD5 SOFU1 ANGPT4 MSL1 LIMS3 PALB2 IL17A GPR27 LY9 HOMER1 SRRM4 DDX21 NR4A2 CORO6 MYO1F THBS1 PPP2R3A PIGA MRC1 SLC10A6 F11 ABL2 SP4 OR2AG1 ERV3-1 ZFP36L1 POU5F1 TAB2 FNIP2 RNF222 CSGALNACT1 RASGRP4 PPM1D EPB41 LILRA1 CHML CXCR4 CHST15 PDK1 NLRP3 PNRC1 EBF1 ZC3H13 TAGAP ATRX NBPF14 SLC25A37 FOS TNRC6B HAL FCHO2 BOD1L1 ARHGAP26 STX11 BCL6 LIMS1 PDS5B OR2B11 PDK4 MYBPC2 FSCB SERPINC1 MED13L DMRTC2 SLC15A1 IGSF6 EGLN1 TNFRSF4 GPR155 RAB27A PPBP OXSR1 FLG2 TFRC KLK8 TLR8 AMY1B PLEKHD1 ABCB1 TRPS1 ST8SIA4 CA2 STXBP5 TENM1 CHD7 PLEK ANKRD60 DENND10 AGO4 NLRC4 NCF2 SOCS3 RGPD4 PTPN13 S1PR3 CD96 CLEC4C MTFR2 ENTPD1 PPM1F HYCC1 CER1 FAM169A GCC2 ZHX1 CYB5R4 FCGR2C EGR3 HSPB8 AKAP12 TEC SUCNR1 JAML FCGR3A ZNF674 PLGLB2 CCL3L1 MITF FRG1 ADAMTS1 RGS1 RAP2A ZNF570 RPS6KA5 ZEB2 DOCK2 PAG1 PTPRE N4BP2 ITGAX CLEC7A CAMK2N1 NXPE3 IFNGR1 AMY2A NBPF10 KIAA0040 FAM171B WAS DDX10 RP2 EFCAB5 TTF1 NR1D2 RELN MGAT4A MEI1 TOPBP1 RBM44 ANGPT2 NRBF2 SCAF11 STRN PPARG CPEB4 CCDC186 NCOA1 ATP2B1 ADRA2B P2RY10 STON1 PLCG2 CLEC17A SEMA6D SLC35F3 RGS9 DNAJC28 RPA4 CCNJL ZNF276 HCAR3 JAK1 PPP3CA MED13 BRWD3 PLIN2 P2RY8 MAF TNFRSF10C EPC2 ULBP1 STARD4 FLT3 ELF1 VEGFA ICAM4 CD69 PTX3 ESR2 CYLD FILIP1L MINAR1 CLIP1 CCIN CD300A SLC1A3 GZF1 CLEC9A LCP1 HTR6 CCL22 EIF5B BTBD19 PDE4B HNRNPH2 PLBD1 PLXDC2 FPR2 PTEN YTHDC1 PIM1 MMP27 PNLIPRP3 ZNF107 LHFPL2 TMEM52B CAT HS3ST3B1 PTP4A3 S100A7A S100A9 TAF1L EDN1 KAT2B F13A1 TPR LCE2C NRP1 GPCPD1 IL36R CCND2 SIGLEC10 GREM1 SCT GLT1D1 VIM CFLAR UIMC1 KRTAP10-4 PDE2A NFKBIZ MEIKIN CD300E OXER1 PCNX1 ADAP2 SLC11A1 RNASE2 ACAP2 SLFN12L FNIP1 ZNF25 BMP2K FLVCR2 ZBTB2 ELANE POTEE GPR82 MYH10 ADAM8 BRAF ZNF284 AVIL CREB1 ZNF222 FRMD6 SLC4A10 ETF1 NFKBIA RAB5A PXDNL KCNK13 PIK3CD RNF19B LYZ POTEI ARG1 APC ACAA2 SPINK7 ELMO1 CEP170 CD180 RLF CD177 PDZD8 GEM HIVEP2 CYBB RPTN AMY1C IL1B CBFA2T3 HS3ST3A1 DIO2 SEMA6B LMO7 E2F3 CYSLTR2 HSPA6 KAT6A NACA2 SERPINA2 AKAP5 ADAM10 PLCL1 DLX5 RLIM IL2RG NKAP PIK3C2A PRAM1 SFMBT2 IER5 NCR1 CPEB2 FAM209B EGR1 PLK2 AHCTF1 SRGAP2B RGPD2 ZNF331 TMPRSS11A QRFP MAP4K4 BACH1 GAS2L3 PSTPIP1 SKIL CP ADGRG3 CLEC4G UNC13D SSTR4 MACO1 BBX SDC2 DOCK4 ARHGAP30 SIGLEC14 LPCAT2 RIT1 MCTP2 MGAM GIMAP4 APOBR LRRC8C WRN GATA2 ERBIN MBD4 TMIGD3 KLF7 PABPC3 SKAP2 CWC25 BCORL1 EREG SOCS2 OPN1SW HEPHL1 CSDE1 HAPSTR1 PRR9 MND1 CISH SNX20 CEACAM7 TLR10 KYNU MIER3 SEZ6 NR4A3 NUMB SLC2A3 ICAM5 PPP1R10 SIGLEC5 CD226 TMPRSS11E SLC24A4 KIF13A PHLDA1 TAOK3 S1PR1 APOA2 MANSC1 FCER1A SPATC1 MB21D2 FCGR2A SETD2 TUT4 ADGRE3 CSGALNACT2 FAM180A SLC12A3 FBXW7 RHCG PDE7A TSPYL2 KCNN1 SMC4 KPNB1 TTPA CTR9 HCK CYTH4 OSBPL8 LCN15 CDK19 GPR141 MXD1 GOLGA5 CYTIP KCNMB3 ADGRE2 CEBPE STX3 GPR183 CLDN11 GPR18 ZNF791 LAPTM5 TMPRSS11B LILRB1 OLR1 TSC22D2 ZNF438 SLC2A14 GASK1B RALGPS2 ADAM19 CCL24 PAX6 SIRPB1 PLXNC1 ZNF148 REL CMTM6 OSBPL9 TNFAIP3 PELI1 H4C16 VIL1 RGS16 SMAD9 CRYBA1 CD86 PIK3R6 KMT2E IL18R1 SIGLEC9 CD1B PHACTR2 BNC1 CLEC1A ZNF333 KBTBD11 DEFB135 ITGA2 SLC8A1 ITGAM SYAP1 CD83 FMNL1 PTPN7 CSF3R CSF2 ZNF200 RHOH PPP1R18 ABCA1 BAZ2B TAL1 DOCK8 ZNF143 TRIM69 RPGRIP1 GALNT5 LRRC15 EGR2 IL1RAPL1 TGFBI CCL7 SLC16A10 OGFRL1 PGM2 ZNF486 OSGIN2 KLHL15 SOD2 ANKRD44 IRAG1 KDM5A ARFGEF1 PABPN1L MPP1 PCF11 KLK7 ICOS RASGEF1B SLC7A5 ZFP92 SWAP70 DDX46 JCHAIN TMPRSS11D RASGRP2 RUBCNL COL6A5 LCOR TMEM131L CHST11 AFTPH RFLNB OR3A3 TLR2 BLTP3B KCNK10 TMOD3 IVL ARL5B MEFV ACOD1 FNBP1 NAMPT KMT2C NOTCH1 RASSF2 SOSTDC1 LYST TRIB1 ANTXR2 MPEG1 ARHGAP31 GOLGA6D SLC12A1 CCL18 ADGRE1 STK4 KDM6B JARID2 ADAMDEC1 MICAL2 ACTR2 NCKAP1L IL1RN CHSY1 IL22RA2 ZSWIM6 MMP9 GNL2 C5orf58 ERI1 MUC7 ACSL1 PTCRA IL3RA SETX WAC STAT4 CRNN MEX3B DENND2C ITSN2 APBB1IP TLE3 HOXA1 GGT5 CHD1 UBE2D1 TMEM170B SLC26A8 MANBA EMP1 CRLF3 TIFA IL36A ADCY7 PRPF40A LIPN TAMALIN HLX FCGR3B IRF8 GOLGB1 MAP3K5 CCDC62 CEP55 SYT1 USP8 JMJD1C CMTM1 TMEM88 DUSP10 RIPK2 RC3H1 ZNF281 PTER PFKFB3 SLC6A13 SERPINB9 PTPRJ TRPV2 MILR1 MLKL ST3GAL6 ZNF114 GCNA CD79A FLG PTTG2 MYO5A KCNMA1 AOC2 TUT7 TET2 YPEL5 SOS2 IPCEF1 TNFSF15 SPARCL1 CCR1 EIF3A TRIM24 SERPINE3 RALB YES1 TIPARP BTLA PSTPIP2 CCR5 CLEC5A NOD2 SEPTIN6 CSF2RB CD58 WIPF1 DUSP1 KIDINS220 C1QL3 PIK3CA LTA TOP1 SVIL LYN H4C9 USP38 INSM1 GK GABRA1 HIVEP1 SMAD7 TOR1AIP2 USP32 PLA2G7 IQGAP1 NXPH3 ACE2 PRKAG3 VPS8 ETS1 SIRPB2 DOCK11 SH3KBP1 SERINC1 SYNJ1 ZNF804A CRISP3 MAP2K4 REST ZNF217 ZDHHC19 ROR1 LYL1 A2ML1 DOCK5 PRRC2C ASGR2 ARID5B HBD TACC1 PTGDR2 INSL3 USP25 RNF175 OTULINL ARMH2 ARID2 ERN1 JUNB ECM1 IQGAP2 SH2D3C RBAK-RBAKDN TRIM38 ITGAD ARC SCGB2A2 APOBEC3A_B CDC40 WDR26 BLTP1 UBXN2B HECA ARID3A PIK3R5 SNAI1 SHD RAB44 CAMK1G ZC3H11A DDX6 HBEGF BAGE3 SPAG9 MYZAP FGR LAMP5 MAPK14 FAM124B SEBOX SLC7A14 RABGEF1 CD40LG PTPN12 PPP1R15B DOCK10 MYH4 PHF3 GLS CSNK1A1L ZNF879 ALPK2 GPSM2 ZNF460 BRD10 TARP MEGF9 NAIP UBR2 CCDC88A NIBAN1 LMTK1 TMEM273 FYTTD1 COL8A2 CLEC2B PJA2 TLR4 LRRFIP1 DSG3 ITGB3 KRTAP10-10 GAB2 SYK ID2 NPNT PMP22 RGPD1 TAS2R60 BAZ1A QPCT APOBEC3A ARL4C CELF2 TNFRSF8 TLR1 S100A7 PIK3CG POU2F2 PRKCB ASH1L ROCK2 CCNG2 PPP1R3B DYSF TMEM154 SENP1 AMY1A CCR2 FAM209A IL33R DUSP6 CD93 DCSTAMP LSMEM1 RCOR1 CD80 HIP1 BHLHE22 PRDM1 EPHB1 IGLON5 CYRIA CRLF2 ZNF705A KRT78 RFC1 MCM8 OLIG2 RSF1 GPRIN3 IFRD1 MALT1 LIN54 DSE FPR3 SLU7 CDC42EP3 CD101 GADD45A GADD45B PICALM TKTL1 STRN3 CNR2 HRH1 TGM6 QKI CCSAP HTRA4 ROCK1 CPVL KAT6B NR1D1 SLC12A6 DIPK2B CHD2 ZFP1 SIGLEC6 GPR15 THBD HIF1A GPR34 FOXN2 USP34 ALOX5 LONRF3 RYBP ARAP2 RASL10B SRPK1 ZNF260 MTUS1 GBP2 SLC22A14 CYP1B1 IL7R DSC2 SPIB ZNF253 SPACDR FRMD4B UBAP1 PHACTR1 AQP9 CXCR2 GBA3 SLK TRPM2 RSRC1 MSR1 NIPAL1 CENPC RAB39A CREB5 MAP3K8 SEMA7A CEP135 HOXA3 WDFY3 TEK PLEKHG2 DCUN1D3 CREM BTK CDH17 INHBA IKZF1 STK17B SSTR3 NABP1 EMSY DUSP4 LILRA6 FFAR2 CARD18 INTS2 GNAT2 RORA MAL CASS4 DDX3X PITX2 CDADC1 SAMTOR STARD8 FGD4 L3MBTL3 DNAJA1 EMILIN2 TMCC3 CAP1 PROK2 ARHGAP25 FOSB RNF168 FCGR2B S100Z IL13 IFNAR1 SSH2 RUNX3 FLI1 USP44 C3orf62 CCDC112 GPR21 STAG1 CR1 PYGO1 MMP12 DNAH17 ZFP36 DOK3 MCOLN2 LAX1 CD302 STAT5B SPAG11B RAPGEF2 SMARCA1 SPINK5 PGLYRP1 CYRIB KRTAP2-3 NRROS PDE5A TMEM121B RGPD3 MOB1A CDKN2B PGPEP1L RAB21 DKK4 IL2RA SERPINB1 GAB3 SLC16A4 UBASH3B IWS1 MAP3K20
Column: 13073_2025_1570_MOESM1_ESM.xlsx-Table_S4-Table_S4_Nasal_transcripts_associated_with_ozone_level_in_children_without_asthma

Genes (49): C2CD4C PTHLH TNNC1 OR6K3 CDH26 DDX3Y ITLN1 CAPZA3 BPIFA2 TMEM240 GPR176 NPSR1 TSGA10IP SLC24A3 VSIG1 KRTAP9-9 PCDHB15 OR2C3 PDE6A JCHAIN FETUB OLIG2 SLN ZNF695 MAGEA4 SLC9B2 BIRC7 BPIFB1 CLCA1 ANO7 KRTAP12-4 GSN SULT6B1 H4C2 PLCB1 CCDC144A PPDPFL PTCHD4 CER1 RAPGEF4 KCNK17 DLGAP2 OR11L1 KLHDC7A LRRC9 ALOX15 UGT2B4 PRAME GPR146
Column: 13073_2025_1570_MOESM1_ESM.xlsx-Table_S5-Table_S5_Nasal_transcripts_associated_with_PM2_5_level_in_children_without_asthma

Paper: PMC12723882
